Paper: PMC10925982
Source: Rummagene, which extracts columns of genes from supplementary tables. Genes are given as human symbols even where the study used another organism, and not in the table's order.

Column: main.nxml-Table_4-Material_properties
Genes (5): C2, C3, C4A, C5, C6
